Paper: PMC5662094
Gene lists read by software from the paper's tables and supplementary files (Rummagene). Names were converted to human gene symbols, whatever the organism studied; row order is not kept.

Column: 13073_2017_Article_478.nxml--Gene
Genes (6): ATM BRAF CDKN2A EGFR ERBB2 STK11

Column: 13073_2017_478_MOESM1_ESM.xlsx-Table_S1-Gene_Symbol
Caption: of 50 genes with known cancer associations. The genes included in this panel are ABL**1**  List of 50 genes on the Ion AmpliSeq Cancer Hotspot Panel v2. Gene symbol, full name, and a summary from NCBI Entrez Gene database are shown. Table S2. The mutations identified in 932 NSCLC tumor samples in this study. Table S3. JAK3 germline mutations identified in the study. For mutations in each sample, variant allele fraction (VAF) is shown. (XLSX 197 kb)
Genes (50): ABL1 AKT1 ALK APC ATM BRAF CDH1 CDKN2A CSF1R CTNNB1 EGFR ERBB2 ERBB4 EZH2 FBXW7 FGFR1 FGFR2 FGFR3 FLT3 GNA11 GNAQ GNAS HNF1A HRAS IDH1 IDH2 JAK2 JAK3 KDR KIT KRAS MET MLH1 MPL NOTCH1 NPM1 NRAS PDGFRA PIK3CA PTEN PTPN11 RB1 RET SMAD4 SMARCB1 SMO SRC STK11 TP53 VHL

Column: 13073_2017_478_MOESM1_ESM.xlsx-Table_S2-Gene_ID
Genes (36): ALK APC ATM BRAF CDKN2A CTNNB1 EGFR ERBB2 ERBB4 FBXW7 FGFR3 GNAS HRAS IDH1 IDH2 JAK2 JAK3 KDR KIT KRAS MET MLH1 MPL NOTCH1 NRAS PDGFRA PIK3CA PTEN PTPN11 RB1 RET SMAD4 SMARCB1 SMO STK11 TP53
